Gene lists read by software from the paper's tables and supplementary files (Rummagene). Names were converted to human gene symbols, whatever the organism studied; row order is not kept.

Genes (21): PIK3CD, FOS, ACVR1B, PIK3R1, AKT3, CCND1, GSK3B, SMAD2, ZFYVE9, EP300, MAPK10, SP1, ACVR2A, SMAD4, KRAS, TP53, PIK3CA, TGFBR2, SKP1, ACVR2B, PIK3CB
Column: fcell-09-754507.nxml--Unnamed_0; fcell-09-754507.nxml--Unnamed_1
Caption: were predicted to influence the expression of genes in key immune and cancer-related pathways (**Table 2**)  Genes targeted by miRNAs interact with in the TGF-β pathway and colorectal cancer pathwayENSG00000175387ENSG00000135503ENSG00000113558ENSG00000114739ENSG00000141646ENSG00000157077ENSG00000121989ENSG00000185591ENSG00000100393ENSG00000163513ENSG00000170345ENSG00000082701ENSG00000051382ENSG00000133703ENSG00000141510ENSG00000171608ENSG00000110092ENSG00000145675ENSG00000117020ENSG00000121879ENSG00000109339

Paper: PMC8551827
